Paper: PMC9152955
Gene lists read by software from the paper's tables and supplementary files (Rummagene). Names were converted to human gene symbols, whatever the organism studied; row order is not kept.

Column: NIHMS1661062-supplement-2.xlsx-Table_S6_TS-ADHD-ASD-Gene-based_results
Caption: from ADHD, ASD, and TS to the common factor, but not OCD (Figure 1A; **Table S1**)
Genes (18): CALN1 CCDC71 CRHR1 CXXC4 DUSP6 IHO1 KANSL1 MANBA MAPT MDH1 NICN1 PKP4 SORCS3 ST3GAL3 USP4 WDPCP WNT3 XRN2

Column: NIHMS1661062-supplement-2.xlsx-Table_S6_TS-OCD-gene_s
Caption: from ADHD, ASD, and TS to the common factor, but not OCD (Figure 1A; **Table S1**)
Genes (5): CADM2 COA8 DCC L3MBTL2 RBFOX1

Column: NIHMS1661062-supplement-2.xlsx-Table_S9_GeneBased-withIND-Gene
Caption: from ADHD, ASD, and TS to the common factor, but not OCD (Figure 1A; **Table S1**)
Genes (21): APOM CADM2 CALN1 CCDC71 CRHR1 CXXC4 DUSP6 IHO1 KANSL1 LY6G6F MANBA MAPT MDH1 NICN1 PKP4 SORCS3 ST3GAL3 USP4 WDPCP WNT3 XRN2
